Paper: PMC7891813 (part 1 of 3)
Gene lists read by software from the paper's tables and supplementary files (Rummagene). Names were converted to human gene symbols, whatever the organism studied; row order is not kept.

Column: deaa335_supplementary_table_s5.xlsx-Table_S5-Unnamed_2
Caption: identified proteins was compared with previous human FF proteomics studies conducted up to 2020 (**Supplementary Table SV**)  Click here for additional data file
Genes (1704): A1BG, A2ML1, AAMDC, AASDH, ABCA1, ABCB6, ABCB9, ABCD2, ABCF1, ABI3BP, ABL1, ACAA1, ACACB, ACAD8, ACAT1, ACBD3, ACD, ACE, ACLY, ACOT7, ACOX3, ACSL4, ACTA1, ACTB, ACTC1, ACTG1, ACTN1, ACTN2, ACTN4, ACY1, ACYP1, ACYP2, ADA2, ADARB1, ADD1, ADH1A, ADH1B, ADH4, ADH5, ADK, ADNP2, ADPRS, ADRM1, AEBP1, AGAP2, AGRN, AHCY, AHSA1, AHSG, AIFM1, AIMP1, AKAP3, AKAP4, AKAP9, ALCAM, ALDH2, ALDOA, ALDOB, ALDOC, ALYREF, AMBP, AMD1, AMER3, AMH, AMT, AMY2B, ANO8, ANXA1, ANXA2, ANXA3, ANXA4, ANXA5, ANXA6, ANXA7, AOC3, AP1B1, AP2A1, AP2B1, AP2M1, AP2S1, APC, APEH, APEX1, API5, APLP1, APLP2, APMAP, APOA1, APOA2, APOA4, APOA5, APOB, APOC1, APOC2, APOC3, APOC4, APOD, APOE, APOF, APOH, APOL1, APOL4, APOL6, APOM, ARCN1, AREG, ARF1, ARF3, ARF4, ARF5, ARFGEF1, ARL1, ARL3, ARMC2, ARMC5, ARMC8, ARPC2, ARPC3, ARPC4, ARPC5, ARSA, AS3MT, ASAH1, ASAP2, ASCC1, ASGR2, ASPM, ASPN, ASXL1, ASZ1, ATF6, ATF6B, ATG3, ATL2, ATOX1, ATP4A, ATP6AP2, ATRN, AXL, AZGP1, AZI2, B3GALT4, BANF1, BASP1, BAX, BAZ1A, BBS9, BCAM, BCAT1, BCL6, BDH2, BEND5, BEX5, BID, BLMH, BLVRB, BMAL1, BMP1, BMP3, BMP5, BPNT1, BPNT2, BRCC3, BRIP1, BROX, BSN, BST1, BST2, BTAF1, BTD, BUB3, BUD13, C1QA, C1QB, C1QBP, C1QC, C1R, C1RL, C1S, C1orf56, C2, C3orf52, C4BPA, C4BPB, C6orf58, CAB39, CABYR, CADM1, CAGE1, CALB2, CALD1, CALM1, CALM2, CALM3, CALR, CALU, CAMP, CAND1, CANT1, CAP1, CAPG, CAPZB, CARD9, CARF, CASP3, CBLL2, CBLN1, CBLN4, CBR1, CBX1, CBX3, CBX5, CCAR2, CCBE1, CCL14, CCL15, CCL16, CCL18, CCL20, CCL21, CCN1, CCN2, CCN5, CCN6, CCS, CCT6A, CD109, CD14, CD248, CD27, CD33, CD34, CD4, CD40LG, CD44, CD48, CD55, CD58, CD59, CD5L, CD81, CD9, CD93, CD99, CDC37, CDC42, CDC42BPB, CDC5L, CDCA2, CDH11, CDHR5, CDKL3, CDSN, CDV3, CELF1, CENPC, CENPF, CENPL, CETP, CFB, CFDP1, CFHR1, CFHR2, CFHR3, CFHR4, CFHR5, CGB2, CHAD, CHD2, CHD3, CHD5, CHGB, CHID1, CHIT1, CHKB, CHRD, CHST3, CHST7, CIDEB, CILP, CILP2, CIRBP, CISD1, CKAP5, CLBA1, CLDN1, CLIC1, CLIC4, CLIC6, CLPX, CLRN3, CLSTN1, CLSTN2, CLSTN3, CMBL, CNBP, CNDP1, CNDP2, CNN2, CNN3, CNOT6, CNOT8, CNPY2, CNST, CNTFR, CNTN1, CNTN3, CNTN4, CNTRL, COCH, COL4A3, COL4A5, COMP, COPA, COPB1, COPB2, COPG1, COPG2, COPS4, COPS5, COPS6, COPZ1, COQ6, COTL1, COX5B, CPN2, CPNE8, CPSF6, CPT1C, CPTP, CPVL, CPXM1, CPXM2, CR2, CRHBP, CRK, CRKL, CRNN, CROCC, CRP, CSE1L, CSF1, CSF1R, CSN2, CSN3, CSPG4, CSRP1, CSRP2, CTSA, CTSV, CUBN, CUL1, CUL2, CUL4A, CUL9, CUTA, CXCL12, CXXC1, CYB5A, CYCS, CYP21A2, CYRIB, CZIB, DAG1, DBNL, DCC, DCD, DCLK1, DCLK2, DCN, DCPH1, DCPS, DCST2, DCTD, DCTN1, DCTN2, DCXR, DDAH1, DDAH2, DDB1, DDR1, DDX1, DDX17, DDX21, DDX25, DDX3X, DDX46, DDX5, DDX56, DDX6, DECR1, DEFA1, DEFA4, DEK, DENR, DFFA, DHX15, DHX32, DHX36, DHX9, DIDO1, DIP2A, DKK3, DLD, DLK1, DMBT1, DMKN, DMTF1, DMXL2, DNPEP, DNPH1, DOCK3, DOCK5, DPEP2, DPM3, DPP3, DPP4, DPP7, DPY30, DSC1, DSC2, DSC3, DSG1, DSG2, DSG3, DSG4, DTD1, DUOX1, DUT, DVL2, ECH1, ECI1, ECM1, ECM2, ECPAS, EDC4, EDF1, EDRF1, EEF1A1, EEF1B2, EEF1D, EEF1G, EEF2, EFEMP1, EFEMP2, EFHD2, EFNB1, EGFR, EHD1, EHD3, EIF3A, EIF3B, EIF3D, EIF3E, EIF3F, EIF3H, EIF3I, EIF3J, EIF3K, EIF3L, EIF3M, ELAVL1, ELMO1, ELOB, EMC3, EMC7, ENAH, ENPP1, ENPP2, ENSA, EPDR1, EPHA3, EPHA4, EPHB4, EPN3, EPS8, EPYC, ERAP1, ERAP2, ERCC5, ERH, ERN1, ERN2, ERP29, ERP44, ERVMER34-1, ESAM, ESX1, ETFA, ETFB, ETHE1, EVPL, EWSR1, EXO1, EXT1, EXT2, EXTL2, F11R, F13A1, F13B, FABP5, FAM3C, FAN1, FARP2, FAS, FAT1, FAT4, FBF1, FBLL1, FBLN1, FBLN2, FBLN5, FBLN7, FBN1, FBN2, FBXO3, FBXO6, FCGBP, FCHO1, FCN1, FCN2, FCN3, FCRL3, FCRL4, FCRL5, FCRLA, FDPS, FDX1, FERMT3, FETUB, FGFR1, FGFR4, FGL1, FGL2, FHAD1, FHL1, FHL2, FIBP, FJX1, FKBP3, FKBP4, FKBP5, FLII, FLNA, FLNB, FMO3, FMOD, FN1, FNBP1, FNTA, FOLR2, FOLR3, FREM2, FRZB, FSCN1, FSD1, FSHB, FST, FSTL1, FSTL3, FTCD, FTO, FUBP1, FUBP3, FUS, FYB2, G3BP1, G3BP2, G6PD, GAA, GALE, GALM, GAMT, GANAB, GANC, GAS1, GAS6, GATA2, GATM, GBP1, GBP6, GCC2, GCNT4, GDF15, GDF2, GET3, GFI1, GFRA1, GFRA2, GGCT, GGH, GGT5, GHR, GIP, GIT1, GKN1, GLA, GLE1, GLIPR2, GLOD4, GLRX3, GMFB, GMIP, GMPPA, GNAI3, GNAT1, GNAT3, GNL1, GNPTG, GNS, GOLM1, GP1BA, GP5, GPC1, GPC4, GPC5, GPC6, GPNMB, GPX3, GPX4, GRB14, GREM1, GRHPR, GRK1, GRN, GSDMA, GSDMD, GSTA1, GSTA2, GSTA3, GSTA4, GSTM1, GSTM2, GSTM3, GSTM4, GSTO1, GSTP1, GSTT1, GSTT2, GSX1, GTF2I, H1-0, H1-10, H2AB2, H2AC25, H2AJ, H2AX, H2AZ2, H2BC12L, HABP2, HACD3, HADHA, HADHB, HAGH, HAMP, HARS1, HBB, HBD, HBE1, HBG1, HBG2, HCFC1, HCN2, HDAC2, HDDC2, HDGF, HDHD2, HEBP2, HEG1, HELB, HELZ2, HERC4, HEXA, HEXB, HGF, HGFAC, HGS, HID1, HINT1, HK1, HLA-A, HLA-B, HLA-C, HM13, HMCN1, HMCN2, HMGA1, HMGB1, HMGB2, HMGB3, HMGN1, HMGN2, HMGN5, HMOX1, HNMT, HNRNPC, HNRNPD, HNRNPF, HNRNPK, HNRNPL, HNRNPM, HNRNPR, HNRNPU, HOOK2, HOOK3, HPRT1, HPS3, HRG, HSH2D, HSPA9, HSPB1, HSPB6, HSPB8, HTRA1, HTRA3, HUWE1, HYAL1, HYDIN, HYI, HYOU1, ICAM1, ICAM2, ICAM3, ICOSLG, IDI1, IFI30, IFT25, IGF1, IGF2, IGF2R, IGFBP2, IGFBP3, IGFBP4, IGFBP5, IGFBP6, IGK, IGL, IGLL1, IGLL5, IHH, IL10, IL12A, IL12B, IL13, IL1A, IL1R2, IL36G, IL6, IL6R, ILF2, ILF3, ILK, IMPA1, IMPG1, INHA, INHBA, INHBB, INHBC, INHBE, INPPL1, INSL3, IPO5, IPO7, IRAG2, IRAK2, ISG15, ISLR, ISOC1, ISYNA1, ITIH1, ITIH2, ITIH3, ITIH4, ITIH5, ITLN1, ITM2B, ITPA, ITPR1, ITSN1, JADE3, JAG1, JAM2, JCHAIN, KALRN, KCNE4, KCTD4, KCTD9, KHSRP, KIF12, KIF27, KIF5A, KIF5B, KIFAP3, KIT, KITLG, KLC4, KLF17, KLK13, KLK2, KLK3, KLK7, KLK8, KLKB1, KMT2C, KNG1, KNL1, KPLCE, KPNB1, KPRP, KRIT1, KRT34, KRT35, KRT36, KRT8, KRT81, KRT82, KRT83, KRT84, KRT85, KRT86, KSR2, KTN1, KYAT3, LACRT, LAMA1, LAMA2, LAMA3, LAMA4, LAMA5, LAMB1, LAMB2, LAMC1, LAMP1, LAMP2, LASP1, LATS1, LBP, LCA5, LCAT, LCE1F, LCE2B, LCMT1, LCN1, LCN2, LCOR, LCP2, LDHA, LDHAL6A, LDHB, LDHC, LDLR, LDLRAD3, LEAP2, LECT2, LEO1, LEP, LFNG, LGI2, LHPP, LIMA1, LIPE, LIPT2, LMAN1, LMAN2, LMF2, LMNA, LMNB1, LMNB2, LOXL2, LOXL3, LPA, LRBA, LRIG1, LRP1, LRP8, LSAMP, LSM2, LSM3, LSM5, LSM6, LSM7, LSM8, LSR, LTBP1, LTBP2, LTBP4, LUC7L, LUM, LUZP1, LY6D, LYPD3, LYST, LYVE1, LZIC, MACF1, MAGI1, MAGI3, MAGOHB, MAJIN, MANBA, MANF, MAP1B, MAP2, MAP4, MAPK8IP2, MASP1, MASP2, MAT2B, MATN2, MATN3, MATR3, MBL2, MCAM, MCM3, MCM3AP, MCM4, MCUB, MDN1, MEGF8, MEGF9, MEMO1, MEPE, MERTK, MET, MFAP2, MFAP4, MFAP5, MFGE8, MGA, MGARP, MGAT1, MGAT2, MGP, MIF, MMP10, MMP11, MMP12, MMP13, MMP16, MMP19, MMP2, MMP24, MMP25, MMP9, MMRN1, MMRN2, MMS19, MOB2, MOGS, MORC2, MORC4, MOV10, MPI, MPRIP, MRC1, MRC2, MRS2, MSH2, MSLN, MSMB, MSRB2, MSTN, MT-CO2, MT-CYB, MT1G, MT1X, MT3, MTAP, MTFR2, MTMR6, MTOR, MTPN, MTX2, MUC1, MUC16, MUC19, MUC5B, MUC6, MUCL1, MVP, MXRA8, MYADM, MYDGF, MYG1, MYH10, MYH11, MYH14, MYH9, MYL6, MYL9, MYLK, MYO10, MYO15A, MYO1B, MYO7A, MYO7B, MYOC, MYOZ2, MYRF, NAA10, NAA15, NACA, NAGK, NAGPA, NAMPT, NASP, NBL1, NBPF12, NCAM1, NCAM2, NCBP1, NCK1, NCK2, NCKAP1, NCOA4, NDRG2, NEDD8, NEGR1, NEK9, NELL2, NEO1, NEU2, NEURL1, NFASC, NID1, NID2, NIT2, NME1, NME2, NMI, NMUR2, NOC2L, NOL10, NOL6, NOMO1, NOMO2, NOMO3, NONO, NOP56, NOTUM, NPC2, NPHP3, NPLOC4, NPM1, NPR1, NPR3, NPTX2, NR1H3, NR6A1, NRBP1, NRCAM, NRDC, NRG2, NRP1, NRP2, NSUN2, NTRK2, NTRK3, NUCB1, NUCB2, NUCKS1, NUDC, NUDT21, NUDT5, NUDT9, NUMA1, NUTF2, OAF, OBSCN, ODAM, OGT, OIT3, OLA1, OLFM1, OLFM2, OMD, OR1M1, OR9K2, ORM1, OS9, OSBP, OSCAR, OSMR, OTC, OTOL1, OTOP3, OTUB1, OTUD4, OVGP1, P3H1, P4HA3, P4HB, PA2G4, PABPC1, PABPC3, PABPN1, PADI3, PAEP, PAFAH1B1, PAK2, PALLD, PALM, PAMR1, PARK7, PARP1, PARP12, PARP6, PATJ, PATL1, PAWR, PAX8, PBX3, PCBP1, PCBP2, PCDH8, PCDH9, PCNA, PCNP, PCNT, PCSK5, PCSK6, PCSK9, PDCD4, PDCD5, PDCD6, PDE6A, PDE6C, PDE8A, PDGFC, PDGFD, PDIA3, PDIA4, PDIA6, PDK2, PDS5B, PDXK, PEA15, PEAR1, PEBP1, PEBP4, PECAM1, PELP1, PEPC, PEPD, PERP, PFDN2, PFDN4, PFDN5, PGAM1, PGK1, PGK2, PGM1, PGM2, PGM3, PGS1, PHB1, PHB2, PHEX, PHF6, PHGDH, PHPT1, PHTF2, PI16, PIGR, PIMREG, PIN1, PIN4, PIP, PKD1, PKD2, PKHD1, PKP1, PKP2, PLA1A, PLAT, PLCB1, PLCE1, PLCH1, PLD3, PLD4, PLEC, PLIN2, PLIN3, PLK2, PLOD1, PLTP, PMVK, PNISR, PNO1, PODXL, POLK, POLR2B, POLR3G, POMC, PON1, PON3, POSTN, POTEE, POTEF, POTEI, POTEJ, PPBP, PPIA, PPIB, PPIC, PPIH, PPM1F, PPM1G, PPM1L, PPP1CA, PPP1CB, PPP1R12B, PPP1R2, PPP2R1A, PRAP1, PRDX1, PRDX2, PRDX3, PRDX4, PRDX5, PRDX6, PREX2, PRG2, PRG3, PRG4, PRKDC, PRKRA, PRMT1, PROC, PROCR, PROS1, PROZ, PRPF19, PRPS1L1, PRPS2, PRR11, PRR4, PRRX2, PRSS2, PRSS3, PRTN3, PSIP1, PSMA8, PSMD1, PSMD2, PSMD3, PSMD4, PSMD5, PSMD6, PSMD7, PSMD8, PSME1, PSME2, PSME3, PSMF1, PSPC1, PSRC1, PTBP1, PTF1A, PTGDS, PTGFRN, PTGR1, PTGR2, PTK2, PTK7, PTMA, PTMS, PTN, PTPA, PTPRB, PTPRC, PTPRF, PTPRG, PTPRJ, PTPRK, PTPRM, PTPRS, PTX3, PUDP, PURA, PURB, PVR, PXDN, PYGB, PYGL, PYM1, PZP, QDPR, QPCT, QSOX1, QSOX2, RAB10, RAB14, RAB18, RAB1A, RAB1B, RAB2B, RAB35, RAB5C, RAB6A, RAB6B, RAB7A, RAC1, RACK1, RALY, RAN, RAP1A, RAP1B, RAP1GDS1, RAP2A, RBBP4, RBBP7, RBBP9, RBM25, RBM27, RBM3, RBM8A, RBMX, RBP2, RC3H1, RCC2, RCN1, RCN3, RECK, REEP6, REG1A, REG1B, REG3A, RETN, RFNG, RGN, RGS11, RGSL1, RHOA, RHOC, RIF1, RIN1, RLF, RNF39, RNF40, RO60, ROBO1, ROBO4, ROR1, RPA1, RPE, RPL14, RPN1, RPN2, RPRD2, RRAGA, RRAGB, RRAGC, RRBP1, RRM1, RSPO3, RSU1, RTCB, RTN4, RTRAF, RXRA, RXRB, RYR3, S100A6, S100B, S100P, SAA1, SAA2, SAA4, SACS, SAE1, SAFB, SAFB2, SALL4, SAR1A, SARNP, SART3, SASH1, SBNO1, SBSN, SCEL, SCG2, SCG3, SCMH1, SCN2A, SCPEP1, SCRIB, SCRN1, SCYL1, SCYL2, SDC1, SDC2, SDC4, SDK1, SDK2, SEC13, SELENOP, SELENOT, SELL, SEMG1, SEMG2, SERPINA1, SERPINA10, SERPINA3, SERPINE1, SERPINF1, SERPINF2, SET, SF3A1, SF3A2, SF3A3, SF3B1, SF3B2, SF3B3, SF3B6, SFPQ, SFRP1, SFRP4, SGCA, SGSM2, SHBG, SHPK, SIK1, SIL1, SIM2, SIRPA, SKP1, SLC12A7, SLC25A6, SLC30A9, SLIT2, SLIT3, SLPI, SMCO1, SMG1, SMOC1, SMOC2, SMPDL3A, SMR3B, SMTN, SND1, SNED1, SNRPA, SNRPD2, SNRPD3, SNX1, SNX18, SNX5, SOX12, SP100, SPAG1, SPCS3, SPECC1L, SPEG, SPIN4, SPOCK3, SPON1, SPON2, SPP2, SPRR3, SPRR5, SPRY3, SPTA1, SPTBN1, SREK1, SRGN, SRP14, SRP68, SRPX, SRPX2, SRRM1, SRRT, SRSF1, SRSF2, SRSF3, SRSF4, SRSF6, SRSF7, SSBP1, ST14, STAB1, STAB2, STAT1, STAU1, STC1, STC2, STIP1, STK3, STK4, STMN1, STMN2, STOM, STPG1, STRAP, SULF2, SULT2B1, SUMF2, SUMO1, SUMO2, SUMO3, SUN3, SVEP1, SVOPL, SYK, SYNC, SYNE1, SYTL2, SZT2, TAB1, TACO1, TAF1, TAF15, TAF4, TAOK1, TAOK2, TAS2R60, TBC1D32, TBCA, TBCB, TBCE, TBCEL, TBX3, TBX6, TCEA1, TCP11, TEK, TEKT1, TEKT3, TEKT5, TELO2, TENM4, TERT, TES, TEX11, TFEC, TFG, TFPI, TFPI2, TFRC, TGM1, TGM3, TGM7, THBS2, THBS4, THOP1, THRB, THY1, TIAM1, TIE1, TIGD7, TIMP1, TIMP2, TIPRL, TKFC, TKT, TKTL2, TLCD1, TLCD2, TLL2, TLN1, TMA7, TMOD1, TMOD3, TNF, TNFAIP6, TNPO1, TNS3, TNXB, TOE1, TOP1, TPD52L2, TPK1, TPM1, TPM2, TPM3, TPM4, TPP1, TPP2, TPR, TPST1, TPT1, TRAP1, TREH, TREM2, TRHDE, TRIM28, TRPC3, TRPC4, TRPM4, TRPM7, TRRAP, TSKU, TSN, TSNAX, TSSC4, TSSK3, TSTD1, TTBK1, TTC29, TTC34, TTC38, TTC7B, TTLL1, TTLL7, TUFT1, TUSC3, TWF2, TWSG1, TXNL1, TXNRD1, TYK2, TYRO3, TYRP1, TYW2, U2AF2, UBA1, UBA3, UBA6, UBB, UBC, UBE2C, UBE2I, UBE2K, UBE2M, UBE2N, UBE2O, UBN2, UBR3, UBR5, UCHL1, UCHL3, UFC1, UFM1, UGDH, UNC5C, UNC79, UQCRB, UQCRC1, UQCRQ, USH1C, USH2A, USO1, UTP20, UVRAG, UXS1, VAPA, VASN, VASP, VAT1, VBP1, VCAM1, VCAN, VDAC1, VDAC2, VEGFA, VEGFC, VGF, VILL, VLDLR, VNN1, VPS29, VPS35, VPS4A, VSIG4, VSIG8, VSX2, VWF, WBP11, WDR1, WDR11, WDR5, WDR72, WDR81, WFDC2, WFS1, WHR1, WNT5A, XIAP, XIRP2, XPNPEP1, XPO1, XPO5, XPO7, XPOT, XRCC1, XRCC2, XRCC5, XRCC6, XTBD1, XYLT1, YAP1, YIPF3, YLPM1, ZAN, ZBED6, ZEB2, ZFHX3, ZFP91, ZFR, ZG16B, ZNF80, ZP3, ZPR1, ZYX

Column: deaa335_supplementary_table_s4.xlsx-Table_S4-Unnamed_2
Caption: women and 13 from six other women were analysed. Supplementary Tables SII, SIII and **SIV**  Click here for additional data file
Genes (1294): A1BG, A2M, AAMDC, AARS1, ABCA1, ABCB6, ABCB9, ABHD14B, ABI3BP, ACAA2, ACAN, ACAT1, ACAT2, ACLY, ACO1, ACTA2, ACTG1, ACTL6A, ACTN1, ACTN2, ACTN4, ACTR2, ACTR3, ACY1, ADA2, ADAMTS13, ADAMTSL4, ADGRB2, ADGRF5, ADH1B, ADH4, ADH5, ADIPOQ, ADPRS, AEBP1, AFM, AGT, AGTPBP1, AHCY, AHNAK2, AHSA1, AHSG, AIFM1, AK1, AK2, AK9, AKAP9, AKR1A1, AKR1B1, AKR1E2, AKR7A2, ALAD, ALB, ALCAM, ALDH16A1, ALDH1A1, ALDH9A1, ALDOA, ALDOB, ALDOC, ALPL, ALYREF, AMBP, AMH, AMY1A, ANG, ANGPTL3, ANP32A, ANP32B, ANPEP, ANXA2, ANXA5, ANXA6, AOC3, AP1B1, AP2A1, AP2B1, APCS, APEX1, API5, APLP2, APMAP, APOA1, APOA2, APOA4, APOB, APOC1, APOC2, APOC3, APOC4, APOD, APOE, APOF, APOH, APOL1, APOL4, APOM, APP, APRT, ARCN1, ARF3, ARF4, ARHGAP1, ARHGDIA, ARL3, ARPC1A, ARPC1B, ARPC2, ARPC3, ARPC4, ARPC5, ART3, ASAP2, ASS1, ATF6, ATIC, ATP10B, ATP1A1, ATP5F1B, ATP5IF1, ATRN, AZGP1, AZI2, B2M, B3GNT2, B4GAT1, BANF1, BASP1, BAX, BBS9, BCAT1, BCHE, BDH2, BLMH, BLVRA, BLVRB, BMP3, BOD1L1, BPNT1, BRIP1, BSG, BST1, BTD, BTF3L4, BUB3, C16orf46, C18orf63, C1QA, C1QB, C1QBP, C1QC, C1QTNF3, C1R, C1RL, C1S, C1orf56, C2, C3, C4A, C4B, C4BPA, C4BPB, C5, C6, C7, C8A, C8B, C8G, C9, CA1, CA2, CACNA2D1, CACYBP, CALB2, CALD1, CALM3, CALR, CALU, CAMP, CAND1, CAP1, CAPN1, CAPN2, CAPZA1, CAPZA2, CAPZB, CARD9, CARHSP1, CAT, CBLL2, CBLN1, CBLN4, CBR1, CBX3, CCDC33, CCDC73, CCIN, CCN1, CCN2, CCT2, CCT3, CCT4, CCT5, CCT6A, CCT6B, CCT7, CCT8, CD109, CD14, CD163, CD4, CD44, CD55, CD59, CD5L, CD93, CD99, CDC37, CDC42, CDC5L, CDH1, CDH11, CDH13, CDH2, CDH5, CDH6, CDKL3, CETP, CFB, CFD, CFH, CFHR1, CFHR2, CFHR3, CFHR4, CFHR5, CFI, CFL1, CFP, CHGB, CHL1, CHST14, CILP, CILP2, CIRBP, CKB, CKM, CLBA1, CLEC11A, CLEC3B, CLIC1, CLIC4, CLSTN1, CLSTN2, CLTC, CLU, CMBL, CMPK1, CNBP, CNDP1, CNDP2, CNN2, CNN3, CNST, CNTFR, CNTN1, COL12A1, COL14A1, COL15A1, COL18A1, COL1A1, COL1A2, COL3A1, COL4A1, COL4A2, COL5A1, COL5A2, COL6A1, COL6A3, COLEC10, COLEC11, COMP, COPA, COPB2, COPG1, COPS2, COPS3, COPS5, CORO1C, COTL1, CP, CPB2, CPN1, CPN2, CPPED1, CPQ, CPXM1, CRHBP, CRISP3, CRP, CRTAC1, CRYZ, CS, CSE1L, CSF1R, CSRP1, CST3, CSTB, CTBS, CTNNA1, CTSB, CTSC, CTSD, CTSF, CTSS, CTSZ, CTTN, CUTA, CYCS, CYFIP2, CYP17A1, CYRIB, CZIB, DAG1, DARS1, DBH, DBI, DCD, DCN, DCPH1, DDAH1, DDAH2, DDB1, DDIT4L, DDT, DDX17, DDX39B, DECR1, DEFA1, DHCR24, DHX15, DHX32, DHX9, DKK3, DMXL2, DNPH1, DPP3, DPP4, DPY19L4, DPY30, DPYSL2, DPYSL3, DSC2, DSG2, DSP, DSTN, DYNC1H1, DYNC1I2, DYNLL1, ECH1, ECI1, ECM1, ECM2, EEF1A1, EEF1B2, EEF1D, EEF1G, EEF2, EEF2KMT, EFEMP1, EFHD2, EFTUD2, EGFR, EHD3, EIF2S3, EIF3A, EIF3B, EIF3CL, EIF3E, EIF3F, EIF3K, EIF3L, EIF3M, EIF4A1, EIF4A2, EIF4A3, EIF4E, EIF4H, EIF5AL1, ELAVL1, ENG, ENO1, ENO2, ENPP2, EPB41L2, EPHA4, EPHX1, ERAP2, ERH, ERN1, ERN2, ERP29, ESD, ETFB, ETNPPL, EWSR1, EXT1, EXT2, EXTL2, EZR, F10, F11, F11R, F12, F13A1, F13B, F2, F5, F7, F9, FABP3, FABP5, FAH, FAM114A1, FAM3C, FAP, FARSA, FASN, FAU, FBLN1, FBLN5, FBN1, FBP1, FCGR3A, FCGR3B, FCN2, FCN3, FCRL3, FDPS, FDXR, FETUB, FGA, FGB, FGFR4, FGG, FH, FHL1, FKBP1A, FKBP3, FKBP4, FLG, FLNA, FLNB, FLT4, FN1, FRMPD2, FRZB, FSCN1, FSD1, FST, FSTL1, FTH1, FTL, FTO, FUBP1, FUCA1, FUCA2, FUS, G6PD, GALE, GALNT2, GANAB, GAPDH, GART, GAS6, GASK1B, GBE1, GBP1, GC, GCLC, GDI1, GDI2, GGH, GLIPR2, GLO1, GLOD4, GLRX3, GM2A, GMFB, GNAT3, GNB2, GNG12, GNG5, GNPDA1, GNPTG, GOLM1, GOT1, GOT2, GP1BA, GPC1, GPC4, GPI, GPLD1, GPNMB, GPX3, GPX4, GRHPR, GRN, GSN, GSR, GSS, GSTA1, GSTA2, GSTA4, GSTM2, GSTM3, GSTM4, GSTO1, GSTP1, GSTT2B, H1-0, H1-1, H1-10, H1-2, H1-3, H1-5, H2AC20, H2AC21, H2AC25, H2AX, H2AZ2, H2BC18, H2BC21, H3-3A, H3-4, H4C1, H6PD, HABP2, HACD3, HADH, HAPLN1, HARS1, HAS1, HBA1, HBB, HBD, HBG1, HDGF, HEBP2, HEG1, HELZ2, HGFAC, HID1, HINT1, HLA-A, HLA-B, HMGB1, HMGB2, HMGN1, HMGN2, HMGN5, HNRNPA0, HNRNPA1, HNRNPA2B1, HNRNPAB, HNRNPC, HNRNPD, HNRNPDL, HNRNPH1, HNRNPK, HNRNPL, HNRNPR, HNRNPU, HNRNPUL1, HNRNPUL2, HP, HP1BP3, HPR, HPRT1, HPX, HRG, HRNR, HS3ST1, HS6ST1, HSD17B1, HSP90AA1, HSP90AB1, HSP90B1, HSPA1B, HSPA4, HSPA5, HSPA8, HSPA9, HSPB1, HSPD1, HSPE1, HSPG2, HTRA1, HUWE1, HYDIN, HYOU1, ICAM1, ICAM2, ICOSLG, IDH1, IFT25, IGF1, IGF2, IGF2R, IGFALS, IGFBP2, IGFBP3, IGFBP4, IGFBP5, IGFBP6, IGFBP7, IGLL1, IGLL5, IL1RAP, ILF2, ILF3, INHA, INHBB, INHBC, INSL3, IPO5, IPO7, IQGAP1, ISG15, ISLR, ISOC1, ITGB1, ITGB3, ITIH1, ITIH2, ITIH3, ITIH4, JCHAIN, KBTBD11, KCTD12, KCTD15, KHDRBS1, KHSRP, KIAA0753, KIF5A, KIT, KLKB1, KNG1, KPNB1, KRAS, KRT1, KRT10, KRT14, KRT18, KRT2, KRT5, KRT6A, KRT78, KRT8, KRT81, KRT9, KSR2, KTN1, LAMA1, LAMA2, LAMB1, LAMB2, LAMC1, LAMP1, LAMP2, LANCL1, LAP3, LASP1, LBP, LCAT, LCN1, LCN2, LCP1, LCP2, LDHA, LDHB, LDLR, LECT2, LGALS1, LGALS3, LGALS3BP, LILRA3, LMAN2, LMF2, LMNA, LMNB1, LMNB2, LOC102723407, LOC102724971, LONRF3, LOXL2, LPA, LPL, LRATD1, LRBA, LRG1, LRIG1, LRP1, LRRC8B, LSAMP, LSM3, LSM5, LSM6, LSM8, LTA4H, LTF, LUC7L, LUM, LYPLA2, LYVE1, LYZ, LZIC, MACROH2A1, MACROH2A2, MAGOH, MAN1A1, MAN2A1, MANBA, MAP3K3, MAP4, MAPK1, MAPK8IP2, MARCKS, MARCKSL1, MASP1, MASP2, MAT2A, MAT2B, MATN2, MATR3, MBL2, MCAM, MDH1, MDH2, MDK, ME1, ME2, MEGF8, METTL24, MFAP2, MFAP4, MFGE8, MIF, MINPP1, MMP16, MMP2, MMRN1, MMRN2, MORC4, MPO, MRC1, MRC2, MRPS34, MS4A14, MSN, MST1, MT1X, MT3, MTAP, MTHFD1, MTPN, MTX2, MYDGF, MYH11, MYH9, MYL12B, MYL6, MYL9, MYLK, NACA, NAGK, NAGLU, NAP1L1, NAP1L4, NASP, NAXE, NBL1, NCAM1, NCAM2, NCOA4, NDRG2, NEDD8, NELL2, NEO1, NEURL1B, NID1, NID2, NME2, NONO, NPC2, NPM1, NPTX2, NRDC, NRP1, NRP2, NSFL1C, NT5C3B, NUCB1, NUCKS1, NUCLEOLIN, NUDC, NUDT21, NUDT5, NUMA1, NUTF2, OAF, OGN, OLA1, OLFM1, OLFML2B, OLFML3, OMD, OR1M1, OR51V1, ORM1, ORM2, OSMR, OTUB1, P4HB, PA2G4, PABPC3, PABPN1, PAFAH1B1, PAFAH1B2, PAFAH1B3, PAICS, PARK7, PARP1, PATL1, PCBP1, PCBP2, PCDH12, PCDH18, PCDHGC3, PCMT1, PCNA, PCOLCE, PCYOX1, PDCD5, PDCD6, PDCD6IP, PDE6C, PDIA3, PDIA4, PDIA6, PFAS, PFN1, PFN2, PGAM1, PGD, PGK1, PGLS, PGLYRP2, PGM1, PGM2, PHACTR1, PHEX, PHGDH, PHPT1, PI16, PIGR, PKM, PLCH1, PLEKHJ1, PLG, PLIN2, PLIN3, PLOD1, PLS3, PLTP, PLXDC2, PLXNA3, PON1, PON3, POSTN, POTEJ, PPA1, PPA2, PPAT, PPBP, PPIA, PPIB, PPIC, PPP1CA, PPP1R7, PPP2CB, PPP2R1A, PPP2R2A, PPP3CB, PRAP1, PRCP, PRDX1, PRDX2, PRDX3, PRDX5, PRDX6, PRG2, PRG4, PRKACA, PRKAR2B, PRKCSH, PRMT1, PRNP, PROC, PROCR, PROS1, PROZ, PRPF19, PRPS2, PRR11, PRSS1, PRSS23, PSAP, PSIP1, PSMA1, PSMA2, PSMA3, PSMA4, PSMA5, PSMA6, PSMA7, PSMB1, PSMB2, PSMB3, PSMB4, PSMB5, PSMB6, PSMB7, PSMB8, PSMB9, PSMC2, PSMD1, PSMD13, PSMD2, PSMD3, PSME1, PSME2, PSMF1, PSRC1, PTBP1, PTGDS, PTGES3, PTGFRN, PTGR1, PTK7, PTMA, PTMS, PTN, PTPRF, PTPRG, PTPRJ, PTPRK, PTPRS, PTRHD1, PTX3, PVR, PXDN, PZP, QDPR, QSOX1, RAB10, RAB11B, RAB1A, RAB35, RAB5C, RAB6B, RAB7A, RAC1, RACK1, RAD23A, RAD23B, RALY, RAN, RANBP1, RANBP3, RAP1B, RARRES2, RBBP7, RBM25, RBM8A, RBMX, RBP1, RBP4, RCC2, RCN1, RDX, RECK, REEP6, REG1A, RHOC, RIPOR3, RNASE1, RNASE4, RNH1, RNMT, RNPEP, RPA1, RPL10, RPL10A, RPL11, RPL12, RPL13, RPL13A, RPL14, RPL15, RPL17, RPL18, RPL18A, RPL19, RPL22, RPL23, RPL23A, RPL26, RPL27, RPL27A, RPL28, RPL29, RPL3, RPL30, RPL32, RPL34, RPL35, RPL35A, RPL38, RPL4, RPL5, RPL6, RPL7, RPL7A, RPL9, RPLP0, RPLP1, RPLP2, RPS10, RPS11, RPS12, RPS13, RPS15A, RPS16, RPS17, RPS18, RPS19, RPS2, RPS20, RPS23, RPS25, RPS26, RPS28, RPS3, RPS3A, RPS4Y2, RPS5, RPS6, RPS7, RPS8, RPS9, RPSA, RRBP1, RUNDC3A, RUVBL1, RUVBL2, S100A11, S100A13, S100A16, S100A7, S100A8, S100A9, SAA1, SAA2, SAA4, SAE1, SAP130, SAR1A, SART3, SCUBE1, SDAD1, SDC2, SDC4, SELENBP1, SELENOP, SELL, SEMA4B, SEMA7A, SEPHS1, SEPTIN11, SEPTIN2, SEPTIN7, SEPTIN9, SERBP1, SERPINA1, SERPINA10, SERPINA11, SERPINA3, SERPINA4, SERPINA5, SERPINA6, SERPINA7, SERPINB1, SERPINB4, SERPINB6, SERPINC1, SERPIND1, SERPINE2, SERPINF1, SERPINF2, SERPING1, SERPINH1, SET, SF3A1, SF3A2, SF3A3, SF3B1, SF3B3, SF3B6, SFN, SFPQ, SFRP1, SFRP4, SGCA, SH3BGRL, SH3BGRL3, SH3D19, SHANK1, SHBG, SIRPB1, SKP1, SLC16A1, SLC27A5, SLC2A2, SLC35H1, SLC3A2, SLC6A1, SMARCC2, SMCO1, SMOC2, SMPDL3A, SMS, SND1, SNRPA, SNRPB, SNRPD2, SNRPD3, SOD1, SOD3, SORD, SP100, SPARC, SPARCL1, SPATS2L, SPON1, SPON2, SPP2, SPRR2F, SPTA1, SPTAN1, SPTBN1, SPTBN4, SRM, SRP14, SRP9, SRPX, SRSF1, SRSF2, SRSF3, SRSF7, SSB, ST3GAL4, STIP1, STMN1, STMN2, STPG1, STRAP, SUB1, SUMO2, SYNCRIP, TAGLN, TAGLN2, TALDO1, TBCA, TBCB, TCP1, TCP11, TES, TF, TFG, TFRC, TGFBI, TGFBR3, TGOLN2, THBS1, THBS2, THBS4, THOP1, TIMP1, TIMP2, TINAGL1, TK2, TKT, TLL2, TLN1, TMEM198, TMPO, TMPRSS13, TMSB10, TMSB4X, TNC, TNXB, TOP1, TP53I3, TPI1, TPM1, TPM2, TPM3, TPM4, TPP2, TPR, TPT1, TRIM28, TSN, TSPAN6, TTR, TUBA1A, TUBA1B, TUBA4B, TUBB, TUBB3, TUBB4B, TUBB6, TUFT1, TUSC3, TWF2, TXN, TXNDC17, TXNDC5, TXNL1, TXNRD1, U2AF1L4, U2AF2, UBA1, UBA2, UBA52, UBE2D3, UBE2I, UBE2L3, UBE2M, UBE2N, UBE2V1, UCHL1, UFC1, UGP2, UNC45A, USO1, USP14, USP5, UVRAG, VAPA, VASN, VAT1, VCAM1, VCAN, VCL, VCP, VIM, VNN1, VPS35, VSIG4, VTN, VWF, WDR1, WRAP73, XIRP2, XPNPEP1, XPO1, XPO7, XRCC5, XRCC6, YBX1, YWHAB, YWHAE, YWHAG, YWHAH, YWHAQ, YWHAZ, ZG16B, ZMYND11, ZNF281, ZNF608, ZNF620, ZSWIM9
